Paper: PMC5982860
Gene lists read by software from the paper's tables and supplementary files (Rummagene). Names were converted to human gene symbols, whatever the organism studied; row order is not kept.

Column: sensors-18-01350.nxml--ID
Caption: break in the circumstances of the fall event. This context information is included in **Table 2**  FARSEEING dataset: Context information of each fall event for subjects wearing a 3DACC placed on the lower back. ID and FRSIDare the Identification within this study and that given in the dataset, respectively. The context is extracted from the FARSEEING documentation [3]F1F2F3F4F5F6F7F8F9F10F11F12F13F14F15
Genes (10): ATP5PF, F10, F11, F12, F2, F3, F5, F7, F8, F9
